Paper: PMC7493904
Gene lists read by software from the paper's tables and supplementary files (Rummagene). Names were converted to human gene symbols, whatever the organism studied; row order is not kept.

Column: 41467_2020_18399_MOESM4_ESM.xlsx-Suppl_Fig_S5-Suppl_5c
Genes (9): ATG2A, LAMP2, BAK1, BCL2L11, BAD, BAX, BBC3, SMPD1, LAMP3
